Paper: PMC12227778
Gene lists read by software from the paper's tables and supplementary files (Rummagene). Names were converted to human gene symbols, whatever the organism studied; row order is not kept.

Column: 41467_2025_61092_MOESM3_ESM.xls-Protein_coding_candidates-Gene_Symbol
Genes (355): PRPH, ADCY9, LIN52, MTHFD2, DNAJC8, COL6A5, ST8SIA4, CSNK2B, PLAGL2, DRAM2, SIN3A, CCDC62, NINJ2, PMCH, DIMT1, CTRC, NCBP1, BHLHE22, RPUSD1, RB1, ZIC1, AIG1, CSNK1G3, ATP8B3, KRTAP13-1, PPP1R9A, IFT122, XCR1, CLEC12B, KRTAP16-1, BOP1, TNFRSF9, KIF7, LYL1, MUC4, CTSF, SESTD1, DCAF7, MSH6, PRIM2, CDKL2, PAK4, PRDX3, CWF19L2, AADAC, SLITRK1, KCNIP4, SLC50A1, CALB1, B3GLCT, ZBTB8A, BCAT1, CALCOCO2, CPSF1, GLA, FRMD7, KRT12, EPN2, COL8A1, MRPL40, SRSF1, NEIL2, MMP16, MAK16, SBNO2, KIR3DL2, EIF5A2, HDAC6, COQ10A, IGDCC3, RTL1, TNFSF14, TRIM31, KCNG3, DNAH8, RNF183, SLC15A5, LSM5, PPP6R3, SPACA4, MOGAT2, HSF1, PAPLN, BICD1, ANPEP, ZFAND3, RAB3GAP1, ARCN1, G6PC1, UNC5A, RTEL1, FRMPD3, ANXA10, EPHA4, DLEU7, AOC3, RNF8, PRR15L, ADH4, USP43, MYH8, MAMSTR, PDE12, ROPN1L, DEXI, MAP3K5, DHRS7, KIF22, ATRN, TSHR, PLOD3, RPL13, TOMM40L, AMOTL2, SULF2, NTN3, CMYA5, LSM4, L3MBTL4, ZBTB21, NAA30, KRTAP4-6, PSMD1, HECA, TTC17, GK5, PRMT8, ZYX, GDPD3, AP2S1, C1QA, MEIS2, DLD, ASXL1, ATP5PD, HSPB8, FAM169A, KCNK9, FBXO28, SCN2B, GASK1B, AGL, PCDHGB2, NDUFAF6, RIIAD1, KIF5A, RGS12, SLC16A10, IFT140, F13B, PLA2R1, NAIF1, SEC24C, STX12, ERCC1, SNTG2, XPA, SERPINF1, UBL4A, SHPRH, BBC3, TMEM165, RTCB, AFDN, POLR2G, IFITM10, KTI12, PIGB, BLOC1S6, MAP3K8, CCDC85B, NUP58, FABP6, CBFB, CCDC92, DYRK3, NTN5, AGFG2, HNRNPH3, ZNF496, STYXL1, CHMP3, LRRC69, CDC37, ATP1B4, NEMF, UBE2O, ACP1, RPP30, PGM1, SLC36A4, MYH3, SAMD8, CCDC112, YARS1, SERTAD4, NFATC2, LOXL4, NTS, MRPS18C, REEP6, DCN, CACNA2D3, MAPK1IP1L, TPCN2, ELP5, FXYD7, ZRANB3, SGK2, TMEM89, NPC2, B3GALNT2, YOD1, AMIGO2, IFI27, PIP5KL1, PIGQ, NDFIP2, GDF11, CCDC78, CD5, ADAM21, PTCHD4, IMPG1, MRPL28, TMEM258, GRIPAP1, SEL1L, FAM47E, RASGRP3, TMEM210, NIPSNAP1, RPL10L, SGCB, IDO2, PSMB9, VPS37B, PECAM1, TMEM26, RHOV, GABRB1, PYHIN1, DEFB126, SMYD1, SFTPD, WIPF2, OTOA, LY86, MFGE8, ORC6, BRAT1, NFIC, ARID3A, EIF2AK2, ACY1, TNNI1, FNDC9, MSL3, SH2D2A, MYL6, CAPNS2, COMMD4, FOXI2, ASB11, DENND5A, LRRC75A, GFPT1, BTG1, MICAL3, SPAG4, ANKRD33, HOXB1, PRAME, RHBDL2, TMBIM1, MXI1, NUCB2, LSMEM1, SAR1B, P2RY14, FSTL3, SLC5A6, ARID4A, RAB11FIP4, TRIM24, IARS1, SLIRP, ZFPL1, FOXH1, CLTC, SLC4A3, ATOX1, PEG3, MCRIP1, DNAAF10, ASPG, CDK10, SLC47A2, CDK14, KLK12, MRPL2, CETN2, PIP, CST3, PCDH9, KDM5D, AQP1, ARG2, ANKRD36, PLEKHA7, RPIA, DBI, RPL13A, ASCC2, RAB35, ITPRIPL1, CHAF1A, DNPEP, UNC45A, DVL2, TTL, MSR1, XIAP, PTPRT, PECR, HS1BP3, NPFFR1, EBP, HLCS, HGF, TMEM38B, VEZT, COX6B2, AGBL4, GOLGA1, CDKL5, HTR1F, ACVR1B, LSS, IL5RA, HEATR3, UNC119B, CHURC1, RARRES2, RERGL, CSTB, SLC25A18, TECRL, PRF1, CD2, LAMTOR5, ADAMTS12, ATP6V1B1, WDR91, COL17A1

Column: 41467_2025_61092_MOESM3_ESM.xls-GO_analysis-Unnamed_2
Genes (50): YOD1, CSTB, CSNK1G3, PGM1, SERPINF1, PIP, AOC3, PRDX3, ADCY9, TECRL, MAP3K5, PLOD3, MTHFD2, DYRK3, CTSF, HGF, CDK10, RNF8, ACP1, CTRC, ADH4, CSNK2B, MMP16, EIF2AK2, EBP, RTCB, HLCS, IDO2, KDM5D, RNF183, XIAP, PAK4, SGK2, RPIA, DLD, RHBDL2, EPHA4, PPP6R3, CDKL5, CDKL2, LOXL4, ADAMTS12, YARS1, ANPEP, CDK14, PAPLN, ACVR1B, SMYD1, STYXL1, IARS1

Column: 41467_2025_61092_MOESM4_ESM.xlsx-Sheet1-GENE
Genes (39): ALYREF, MATR3, HNRNPD, DHX9, SAP18, RBM15, FUS, SRRT, ILF2, SRSF2, WTAP, RNF20, SRSF7, SRSF9, RBM14, ELAVL1, XRN2, RBM3, PTBP1, FUBP3, CELF1, PTBP2, HNRNPC, HNRNPK, SARNP, KHSRP, SAFB, SFPQ, NONO, RALY, HNRNPM, SAFB2, POLDIP3, DDX5, DDX17, SRSF3, HNRNPU, HNRNPL, ILF3
